Paper: PMC5990383
Gene lists read by software from the paper's tables and supplementary files (Rummagene). Names were converted to human gene symbols, whatever the organism studied; row order is not kept.

Column: aging-10-101445-s004.docx-0-Table_S3_83_predictive_sites_with_annotation_4
Caption: net regression was performed, and it finally screened a set of 83 CpG sites (**Table S3**)
Genes (46): TFEB, LNPEP, KIF25, TDRD10, PLEKHS1, MAML2, CNTN4, ABI2, LHCGR, NPAS2, PCED1B, TRIM59, MED15, KLHDC4, SLC45A4, TMEM91, DNAJB2, FAM135B, ELOVL2, CNPPD1, NRXN3, LDLRAD3, PTPRE, CPED1, DDO, PRKCB, LRAT, GRM2, CALML6, FCER1A, ACKR3, DAB2IP, ADGRB1, RAP1GAP, CAMTA1, SLC6A2, SH3GL3, CHCT1, IGSF11, JOSD1, CADPS2, REG4, SLC4A9, SCN1B, TOR4A, KIF5B

Column: aging-10-101445-s003.docx-0-Table_S2_116_overlapped_age_predictive_CpG_sites_between_GSE27097_data_and_the_present_study_in_children_and_adolescents_6
Caption: individual aging markers and their genomic features are presented in the Table S1 and **Table S2**
Genes (108): ATP8A2, DIRAS3, CSNK1D, ALDH1A2, TCAP, SCGN, DLX5, PTF1A, SUPT3H, HTATIP2, SYT9, C3orf18, NHLRC1, NHERF2, INPP5J, PDZRN4, RASSF6, LRAT, CX3CL1, CETP, PDZD9, TSPO, GREM1, HM13, PLAT, KIF17, PHKG1, LGALS3BP, S100A9, CD83, SLC7A8, AKR1C3, CCR9, TCN1, CLIP2, ID4, PTGDS, CREB5, KCNG3, ITGA2B, EFEMP1, NEUROD2, MEDAG, SPTA1, PDCD1LG2, SEMA3B, ANXA4, PPARGC1B, KIF5A, FLT1, EMCN, SLC10A2, PDK4, CIART, CD79A, ZEB2, SAMD10, KRT17, BRF1, TIAM1, OCA2, DEGS1, TOM1L1, ADIRF, ATP10A, PGLYRP2, MGP, LIMD2, PIK3C2B, MIEF1, KCNAB3, IFI35, ANKRD40CL, VGF, THRA, CCDC88B, GPR15LG, SOCS1, BCL10, IPO8, PSME1, BCO1, MSRB2, F2RL2, LRRN4CL, ADSS1, CD44, RPL3L, GNLY, GLRA1, UCN, HSPA2, PVALB, EDARADD, DMTN, ANXA9, FUT3, MAPKAP1, PTAFR, GDF3, AKT3, CD96, TTPAL, SPATA6, AVPR1B, ELOF1, HDAC10, TMEM163
